Paper: PMC8566524
Gene lists read by software from the paper's tables and supplementary files (Rummagene). Names were converted to human gene symbols, whatever the organism studied; row order is not kept.

Column: 41467_2021_26598_MOESM3_ESM.xlsx-SupData_8-SUPPLEMENTARY_DATA_8_HUMAN_ORTHOLOGUES_TO_GENES_ON_MOUSE_CHROMOSOME_5
Caption: progression, we established a cohort of Vκ*MYC mice on the C57BL/6/KaLwRij background strain (Fig. **1**)  Supplementary Data 1-11
Genes (1086): AACS, AASDH, ABCB1, ABCB4, ABCB8, ABCB9, ABCF2, ABCF2-H2BK1, ABCG2, ABHD1, ABHD11, ABLIM2, ABRAXAS1, ACACB, ACAD10, ACADS, ACHE, ACOX3, ACTB, ACTL6B, ACTR3B, ACTR3C, ADAM22, ADAMTS3, ADAP1, ADD1, ADGRA3, ADGRD1, ADGRF3, ADGRL3, ADRA2C, AFAP1, AFF1, AFM, AFP, AGAP3, AGBL5, AGFG2, AIMP2, AKAP9, ALB, ALDH2, ALKBH2, ALKBH4, ALOX5AP, AMBN, AMTN, AMZ1, ANAPC4, ANAPC5, ANAPC7, ANKIB1, ANKLE2, ANKRD13A, ANKRD17, ANKRD61, ANTXR2, ANXA3, AP1S1, AP4M1, AP5Z1, APBB2, ARAP2, AREG, ARHGAP24, ARL6IP4, ARL9, ARMC10, ARPC1A, ARPC1B, ARPC3, ART3, ASB10, ASIC3, ASL, ASPHD2, ASPNAT, ATG9B, ATP10D, ATP2A2, ATP5ME, ATP5MF, ATP5MF-PTCD1, ATP6V0A2, ATP8A1, ATRAID, ATXN2, AUTS2, AZGP1, B3GLCT, B3GNT4, BABAM2, BAIAP2L1, BARHL2, BAZ1B, BCL7A, BCL7B, BEND4, BHLHA15, BICDL1, BLOC1S4, BMP2K, BMP3, BOD1L1, BRAP, BRAT1, BRCA2, BRDT, BRI3, BRI3BP, BST1, BTBD8, BTC, BUD23, BUD31, C12orf43, C1QTNF7, C1orf146, C4orf36, C4orf50, CABP1, CABS1, CACNA2D1, CAD, CALN1, CAMKK2, CARD11, CASTOR2, CC2D2A, CCDC146, CCDC149, CCDC158, CCDC18, CCDC60, CCDC62, CCDC92, CCKAR, CCL24, CCNG2, CCNI, CCT6A, CCT8L2, CCZ1, CCZ1B, CD36, CD38, CDC7, CDK14, CDK2AP1, CDK5, CDK6, CDK8, CDKL2, CDS1, CDX2, CENPA, CENPC, CEP135, CFAP251, CFAP299, CFAP69, CFAP73, CFAP99, CGREF1, CHCHD2, CHEK2, CHFR, CHIC2, CHLSN, CHPF2, CHRNA9, CHST12, CIB4, CIMIP2C, CIT, CLDN12, CLDN15, CLDN3, CLDN4, CLIP1, CLIP2, CLNK, CLOCK, CLRN2, CMKLR1, CNGA1, CNOT6L, CNPY1, CNPY4, COL26A1, COMMD8, COPS4, COPS6, COQ2, COQ5, CORIN, CORO1C, COX18, COX19, COX6A1, COX7B2, CPEB2, CPLX1, CPSF4, CPZ, CRACD, CRCP, CRLF2, CRMP1, CROT, CRYBA4, CRYBB1, CRYBB2, CRYBB3, CRYGN, CSN1S1, CSN2, CSN3, CTBP1, CUX1, CUX2, CWH43, CXCL10, CXCL11, CXCL13, CXCL6, CXCL9, CYP2W1, CYP3A4, CYP3A43, CYP3A5, CYP3A7, CYP3A7-CYP3A51P, CYP51A1, CYTH3, CYTL1, DAGLB, DAO, DBF4, DCK, DCUN1D4, DDX51, DDX54, DDX55, DENR, DEPDC5, DGKQ, DHX15, DHX37, DIABLO, DIPK1A, DMP1, DMTF1, DNAAF5, DNAH10, DNAJB6, DNAJC2, DNAJC30, DNAJC5G, DOK7, DPP6, DPYSL5, DR1, DRC1, DRC10, DRC11L, DRD5, DSPP, DTHD1, DTX1, DTX2, DYNLL1, EIF2AK1, EIF2B1, EIF2B4, EIF3B, EIF4H, ELAPOR2, ELFN1, ELN, EMILIN1, EN2, ENAM, ENOPH1, EP400, EPGN, EPHA5, EPHB4, EPHX4, EPO, EREG, ERP29, ERVFRD-1, EVC, EVC2, EVI5, EXOC1, EXOC1L, FAM114A1, FAM133B, FAM184B, FAM185A, FAM193A, FAM20C, FAM216A, FAM220A, FAM222A, FAM237B, FAM47E, FAM47E-STBD1, FAM53A, FASTK, FBRSL1, FBXL13, FBXL18, FBXL5, FBXO21, FBXO24, FBXW8, FGF5, FGFBP1, FGFR3, FGFRL1, FGL2, FICD, FIS1, FKBP6, FLT1, FLT3, FNDC4, FOSL2, FOXK1, FOXL3, FOXN4, FRAS1, FRY, FRYL, FSCN1, FZD1, FZD10, FZD9, G3BP2, G6PD, GABRA2, GABRA4, GABRB1, GABRG1, GAK, GAL3ST4, GALNT11, GALNT17, GALNT9, GALNTL5, GAREM2, GATAD1, GATC, GBP6, GBX1, GC, GCKR, GCN1, GET4, GFI1, GIGYF1, GIT2, GJC3, GK2, GLMN, GLT1D1, GLTP, GNA12, GNAI1, GNAT3, GNB2, GNPDA2, GNRHR, GOLGA3, GPAT3, GPC2, GPER1, GPN1, GPN3, GPR12, GPR146, GRID2IP, GRIFIN, GRK3, GRK4, GRM3, GRPEL1, GRSF1, GRXCR1, GSAP, GSX1, GSX2, GTF2H3, GTF2I, GTF2IRD1, GTF2IRD2, GTF2IRD2B, GTF3A, GTF3C2, GTPBP10, GTPBP6, GUF1, GUSB, HADHA, HADHB, HAUS3, HCAR1, HCAR2, HCAR3, HECTD4, HELQ, HFM1, HGF, HGFAC, HIP1, HIP1R, HMGB1, HMX1, HNF1A, HNRNPD, HNRNPDL, HOPX, HPD, HPS4, HPSE, HRK, HS3ST1, HSCB, HSD17B11, HSD17B13, HSPB1, HSPB8, HSPH1, HTR5A, HTRA3, HTT, HVCN1, HYCC1, IBSP, IDUA, IFT172, IFT22, IFT81, IGFBP7, IL31, IL6, INSIG1, INTS1, INTS15, ISCU, JAKMIP1, JCHAIN, KATNAL1, KCNH2, KCNIP4, KCNK3, KCTD10, KCTD7, KCTD8, KDELR2, KDM2B, KDR, KHK, KIAA0232, KIAA1671, KIT, KL, KLB, KLF3, KLHL5, KLHL7, KLHL8, KMT2C, KMT2E, KMT5A, KNTC1, KPNA7, KRIT1, KRTCAP3, KSR2, LAMTOR4, LAP3, LAT2, LCORL, LDB2, LETM1, LFNG, LGI2, LHFPL3, LHFPL7, LHX5, LIAS, LIMCH1, LIMK1, LIN54, LMBR1, LMTK2, LNX1, LNX2, LRCH4, LRCOL1, LRPAP1, LRRC17, LRRC43, LRRC66, LRRC8B, LRRC8C, LRRC8D, LRRD1, LRWD1, LYAR, MAD1L1, MAEA, MAFK, MAGI2, MAN2B2, MAPK10, MAPKAPK5, MAPRE3, MBLAC1, MCM7, MDH2, MED13L, MED28, MEDAG, MEPCE, MEPE, METTL27, MICALL2, MLEC, MLXIP, MLXIPL, MMAB, MMD2, MMP17, MN1, MNX1, MOB1B, MORN3, MOSPD3, MPHOSPH9, MPV17, MRFAP1, MRFAP1L1, MRM2, MRPL1, MRPL33, MRPS17, MRPS18C, MSANTD1, MSI1, MSX1, MTERF1, MTF2, MTHFD2L, MTIF3, MTRFR, MTUS2, MUC17, MUC3A, MVK, MXD4, MYL10, MYL2, MYO18B, MYO1H, N4BP2, N4BP2L1, N4BP2L2, NAA25, NAAA, NAPEPLD, NCAPG, NCF1, NCOR2, NELFA, NFXL1, NICOL1, NIPAL1, NIPSNAP2, NKX1-1, NKX3-2, NKX6-1, NMU, NOA1, NOC4L, NOM1, NOP14, NOS1, NOS3, NPFFR2, NPTX2, NRBP1, NSD2, NSG1, NSUN5, NSUN7, NUB1, NUDT1, NUDT9, NUP42, NUP54, NUPR2, NWD2, NYAP1, OAS1, OAS2, OAS3, OASL, OCIAD1, OCIAD2, OCM, OCM2, ODAM, OGFOD2, ORAI1, ORAI2, ORC5, OST4, OTOF, OTOP1, P2RX2, P2RX4, P2RX7, PACRGL, PAICS, PAN3, PAPOLB, PAQR3, PARM1, PAXIP1, PCDH7, PCGF3, PCLO, PCOLCE, PDAP1, PDCL2, PDE6B, PDGFA, PDGFRA, PDS5A, PDS5B, PDX1, PEX1, PGAM5, PGCKA1, PGM2, PHETA1, PHKG1, PHOX2B, PHTF2, PI4K2B, PIGG, PISD, PITPNB, PITPNM2, PIWIL1, PKD2, PLA2G1B, PLAC8, PLB1, PLBD2, PLCXD1, PLOD3, PMPCB, PMS2, POLE, POLN, POLR1D, POLR2B, POLR2J, POLR2J2, POLR2J3, POM121, POM121C, POMP, POMZP3, POP5, POP7, POR, PPARGC1A, PPAT, PPBP, PPEF2, PPIH, PPM1G, PPP1CB, PPP1CC, PPP1R35, PPP2R2C, PPTC7, PRAMEF1, PRAMEF10, PRAMEF11, PRAMEF12, PRAMEF13, PRAMEF14, PRAMEF15, PRAMEF17, PRAMEF18, PRAMEF19, PRAMEF2, PRAMEF20, PRAMEF25, PRAMEF26, PRAMEF27, PRAMEF33, PRAMEF4, PRAMEF5, PRAMEF6, PRAMEF7, PRAMEF8, PRAMEF9, PRDM8, PREB, PRKAB1, PRKAG2, PRKAR1B, PRKG2, PRKRIP1, PROM1, PRR14L, PRR27, PSAPL1, PSMC2, PSMD9, PSMG3, PSPH, PTCD1, PTPN11, PTPN12, PTPN13, PUS1, PUS7, PVRIG, PXMP2, PXN, QDPR, RAB28, RAB35, RABGEF1, RAC1, RAD9B, RADIL, RAN, RASA4, RASA4B, RASAL1, RASGEF1B, RASL11A, RASL11B, RASSF6, RBAK, RBKS, RBM19, RBM33, RBM47, RBM48, RBPJ, RCC1L, RCHY1, RELL1, RELN, REST, RFC1, RFC2, RFC3, RFC5, RFLNA, RGS12, RHBDD2, RHEB, RHOF, RHOH, RILPL1, RILPL2, RIMBP2, RINT1, RITA1, RNF10, RNF212, RNF216, RNF32, RNF34, RNF4, RNF6, RNFT2, RPAP2, RPH3A, RPL21, RPL6, RSBN1L, RSPH10B, RSPH10B2, RSRC2, RUFY3, RUNDC3B, RXFP2, SAP25, SART3, SBDS, SBNO1, SCAND3, SCARB1, SCARB2, SCFD2, SDAD1, SDK1, SDS, SDSL, SEC31A, SEL1L3, SELENOI, SELPLG, SEMA3A, SEMA3C, SEMA3D, SEMA3E, SEPSECS, SEPTIN11, SEPTIN14, SERPINE1, SETD1B, SEZ6L, SFSWAP, SGCB, SGSM1, SH2B2, SH2B3, SH3BP2, SH3TC1, SHH, SHISA3, SHROOM3, SIRT4, SLAIN2, SLBP, SLC10A4, SLC10A6, SLC12A9, SLC15A4, SLC25A40, SLC26A1, SLC26A5, SLC29A4, SLC2A9, SLC30A3, SLC30A9, SLC34A2, SLC35F6, SLC46A3, SLC49A3, SLC4A1AP, SLC4A2, SLC4A4, SLC5A1, SLC5A6, SLC75A1, SLC7A1, SLC8B1, SLIT2, SMARCD3, SMIM14, SMIM20, SMURF1, SNRNP35, SNX17, SNX8, SOD3, SORCS2, SOWAHB, SPARCL1, SPATA18, SPDYE1, SPDYE11, SPDYE13, SPDYE14, SPDYE15, SPDYE16, SPDYE17, SPDYE2, SPDYE21, SPDYE2B, SPDYE3, SPDYE4, SPDYE5, SPDYE6, SPDYE8, SPDYE9, SPINK2, SPMAP2L, SPON2, SPP1, SPPL3, SPRING1, SRD5A3, SRI, SRP72, SRPK2, SRRD, SRRM3, SRRM4, SRRT, SRSF9, SSC4D, SSH1, STAG3, STAP1, STARD13, STBD1, STEAP1, STEAP1B, STEAP2, STEAP4, STIM2, STK32B, STX18, STX1A, STX2, STYXL1, SUDS3, SULT1B1, SULT1E1, SUN1, SUPT7L, SVOP, TACC3, TADA2B, TAF6, TAOK3, TAPT1, TBC1D1, TBC1D14, TBC1D19, TBL2, TBX3, TBX5, TCF23, TCTN1, TCTN2, TEC, TECPR1, TECRL, TEX26, TEX47, TFIP11, TFR2, TGFBR3, TLR1, TLR6, TMED2, TMED5, TMEM116, TMEM119, TMEM120A, TMEM120B, TMEM128, TMEM129, TMEM130, TMEM132B, TMEM132C, TMEM132D, TMEM150C, TMEM156, TMEM165, TMEM175, TMEM184A, TMEM214, TMEM233, TMEM243, TMEM248, TMEM270, TMEM271, TMEM33, TMEM60, TMPRSS11A, TMPRSS11D, TMPRSS11E, TMPRSS11F, TMUB1, TNIP2, TNRC18, TOMM7, TPCN1, TPST1, TPST2, TRAFD1, TRAPPC14, TRIAP1, TRIM50, TRIM54, TRIM56, TRIP6, TRMT44, TRPV4, TRRAP, TSC22D4, TTC28, TTYH3, TXK, TYMS, TYW1, TYW1B, UBA6, UBC, UBE2K, UBE3B, UBE3C, UBL3, UCHL1, UCN, UFSP1, UGDH, UGT2A1, UGT2A2, UGT2A3, ULK1, UNC119B, UNCX, UNG, UPK3B, UPK3BL1, UPK3BL2, USO1, USP12, USP30, USP42, USP46, USPL1, UTP3, UVSSA, VGF, VKORC1L1, VPS29, VPS33A, VPS37B, VPS37D, VSIG10, WASF3, WDFY3, WDR1, WDR19, WDR86, WFS1, WIPI2, WSB2, WSCD2, XRCC2, YES1, YIPF7, YTHDC1, YWHAG, YWHAH, ZAN, ZAR1, ZAR1L, ZBTB49, ZCCHC4, ZCCHC8, ZCWPW1, ZDHHC4, ZFAND2A, ZFYVE28, ZKSCAN1, ZKSCAN5, ZNF12, ZNF316, ZNF326, ZNF345, ZNF394, ZNF512, ZNF513, ZNF518B, ZNF605, ZNF644, ZNF655, ZNF664, ZNF804B, ZNF853, ZNHIT1, ZP3, ZSCAN21, ZSCAN25
